Paper: PMC10920007
Gene lists read by software from the paper's tables and supplementary files (Rummagene). Names were converted to human gene symbols, whatever the organism studied; row order is not kept.

Column: mmc1.docx-0-Table_1_Quantitative_Reverse-Transcription_Polymerase_Chain_Reaction_Primers_1
Genes (23): BACH2 BCL6 CCL19 CCR7 CXCL12 CXCL13 CXCR4 CXCR5 EBF1 GAPDH IKZF1 IL15 IL2 IL21 IL6 IRF4 IRF8 MYB PAX5 PRDM1 TCF3 XBP1 ZBTB10
